Paper: PMC12823619
Source: Rummagene, which extracts columns of genes from supplementary tables. Genes are given as human symbols even where the study used another organism, and not in the table's order.

Column: 41598_2025_32573_MOESM2_ESM.xlsx-classifier_coefficients-ensembl_gene_id; 41598_2025_32573_MOESM2_ESM.xlsx-classifier_coefficients-hgnc_symbol; 41598_2025_32573_MOESM2_ESM.xlsx-classifier_coefficients-gene_name
Genes (110): AFF4, ALG6, ANAPC15, ANP32B, ARL6IP4, ATG4A, BLOC1S3, BRAP, BTN1A1, C14orf93, C18orf32, C2orf42, CATSPERG, CCDC174, CCDC34, CCDC59, CDHR4, CDKN1A, CRYZL1, CZIB, DHPS, DYNC2I2, EEFSEC, FOS, FOXD4L1, GFY, GPN3, H2AC20, H4C8, HAUS4, HAUS5, HMGB1, HMGN2, HNRNPA1, HNRNPM, HNRNPR, IFIT1, IFIT2, IPCEF1, ISG15, ITGAM, ITGB1BP2, JMJD7, KANTR, MAGEB6, MAMDC4, MAP1LC3B, MRPS24, NDUFA12, NDUFC1, NEURL3, NKIRAS1, NRF1, NRM, NT5C, NTAQ1, OVGP1, PCIF1, PLA2G4C, PPP2R5B, R3HCC1L, RASSF3, RBM10, RBM14, RFPL4A, RIGI, RNF103, RNF111, RPL7A, RTEL1, RUNDC1, SFPQ, SLC23A3, SLC25A45, SNRPA, SOS1, SPIDR, SREBF1, SRSF2, SRSF4, SRSF7, STK38L, STX3, TAC3, TAF6, TECR, THAP6, THAP7, THOC6, TMCO6, TMEM217, TPCN2, TPRG1L, TRA2B, TRAPPC12, TRIM35, TRNAU1AP, UBE4B, UFM1, UGT2B15, UQCRC1, ZBTB12, ZDHHC12, ZFYVE1, ZNF2, ZNF490, ZNF564, ZNF628, ZNF674, ZNFX1
